Paper: PMC12199748
Gene lists read by software from the paper's tables and supplementary files (Rummagene). Names were converted to human gene symbols, whatever the organism studied; row order is not kept.

Column: nihms-2087673.nxml-Table_2-nearestGene
Genes (8): EMB, FAM135B, GJB6, ING2, NTF3, SLITRK6, SMAP2, TNS3

Column: nihms-2087673.nxml-Table_3-nearestGene
Genes (8): DDX47, EMB, FAM135B, HPS3, PKIB, SSBP3, SYNPO, TNS3

Column: nihms-2087673.nxml-Table_5-Gene
Genes (7): CTRC, DOK6, HSF2, LDLR, MAML1, NEURL3, ZNF385D

Column: NIHMS2087673-supplement-1.docx-6-nearestGene
Genes (11): EMB, FAM135B, GJB6, GMEB2, ING2, NTF3, PKD1L2, PLPP2, SLITRK6, SMAP2, TNS3

Column: NIHMS2087673-supplement-1.docx-7-nearestGene
Genes (10): DDX47, EMB, FAM135B, HPS3, LDLR, PKIB, RGMA, SSBP3, SYNPO, TNS3
